Paper: PMC12041273
Source: Rummagene, which extracts columns of genes from supplementary tables. Genes are given as human symbols even where the study used another organism, and not in the table's order.

Column: 41598_2025_99219_MOESM2_ESM.docx-1-Nomenclature_Names
Genes (8): GNA13 ATM RB1 GNAQ EGFR BRCA1 RASA1 BRAF

Column: 41598_2025_99219_MOESM2_ESM.docx-2-Cancer_Driver_Genes_in_TCGA-LUSC
Genes (28): DUSP22 KMT2D ALK CD74 NOTCH1 AKT1 PIK3CA ARAF DDR2 BAP1 TP53 BRAF FAT1 CYLD CDKN2A CCDC6 PTEN DROSHA ARID1A NF1 CUL3 KEAP1 KMT2C APC CDH10 CBLB NFE2L2 DICER1

Column: 41598_2025_99219_MOESM2_ESM.docx-2-Cancer_Driver_Genes_in_TCGA-LUSC_1
Genes (28): ERBB2 ERBB4 NCOA2 PABPC1 ZNF521 BCR GPC3 EBF1 CDH11 EML4 TNC HIP1 USP6 HLA-A KDM6A SUSD2 FAT1 FGFR2 HIF1A EPHA3 KDR GRIN2A H3C2 NRAS KEAP1 ARID1B EZR NRK

Column: 41598_2025_99219_MOESM2_ESM.docx-2-Cancer_Driver_Genes_in_TCGA-LUSC_2
Genes (28): NRG1 FAM135B BRAF PIK3R1 NOTCH1 MAML2 PIK3CB FGFR2 PIK3CA NFE2L2 NF1 POLQ LRIG3 CUL3 KIF5B KLF5 CREBBP MAP2K2 MN1 KRAS NKX2-1 KMT2D RAD21 MYCL FGFR3 MAP2K1 HRAS MB21D2

Column: 41598_2025_99219_MOESM2_ESM.docx-2-Cancer_Driver_Genes_in_TCGA-LUSC_3
Genes (27): RASA1 PTPN13 KDM6A FN1 SMAD4 RAD21 RET SMARCA4 SOX2 NSD1 PTPRD SLC34A2 REST SDC4 EP300 ARID1A RB1 LRP1B SOS1 RBM10 ROS1 FBXW7 PTPRT STAG2 DROSHA PRKCB ARHGAP35

Column: 41598_2025_99219_MOESM2_ESM.docx-2-Cancer_Driver_Genes_in_TCGA-LUSC_4
Genes (25): TP63 ESR1 TPR FLT4 RHPN2 HLA-A USP8 LATS2 NPEPPS STK11 STAG2 PDGFRA FAT3 PTEN EGFR TPM3 EED ZBTB16 STRN TLE1 TP53 RNF213 TPTE SALL4 TFG
